Paper: PMC3293631
Source: Rummagene, which extracts columns of genes from supplementary tables. Genes are given as human symbols even where the study used another organism, and not in the table's order.

Column: msb2011100-s4.xls-181011_ERBBmiRome_verifiedAB_si-Table_S4_Results_of_RNAi-based_antibody_validation_with_RPPA_output; msb2011100-s6.xls-MSBReview_screenp005_seedmap_in-Unnamed_1
Caption: Table S4Results of RNAi-based antibody validation with RPPA output
Genes (20): AKT1, AKT2, CDK2, CDK4, DUSP6, EGFR, ERRFI1, GRB2, GSK3B, KRAS, MAPK1, MAPK3, MAPK8, PIK3CA, PLCG1, PTEN, PTPN11, RB1, SHC1, STAT3

Column: msb2011100-s1.doc-0-Gene_symbol; msb2011100-s1.doc-0-Ensembl; msb2011100.nxml--Gene_symbol
Caption: Supplementary MaterialSupplementary Methods, Supplementary Figures and Supplementary Tables with less than 50 rows
Genes (26): AKT1, AKT2, CCND1, CCND3, CDK2, CDK4, CDKN1B, DUSP6, EGFR, ERRFI1, GRB2, GSK3B, KRAS, MAPK1, MAPK14, MAPK3, MAPK8, MTOR, PIK3CA, PIK3CB, PLCG1, PTEN, PTPN11, RB1, SHC1, STAT3

Column: msb2011100-s1.doc-2-Antigen; msb2011100.nxml--Protein_symbol
Caption: Supplementary MaterialSupplementary Methods, Supplementary Figures and Supplementary Tables with less than 50 rows
Genes (21): AKT1, AKT2, CDK2, CDK4, DUSP6, EGFR, ERRFI1, GRB2, GSK3B, KRAS, MAPK1, MAPK3, MAPK8, PIK3CA, PIK3CB, PLCG1, PTEN, PTPN11, RB1, SHC1, STAT3

Column: msb2011100-s1.doc-4-Gene
Caption: Supplementary MaterialSupplementary Methods, Supplementary Figures and Supplementary Tables with less than 50 rows
Genes (13): ACTB, AKT2, CCND1, CDK2, CDK4, ERRFI1, HPRT1, MAPK14, MAPK8, PIK3CA, RB1, SHC1, STAT3
